Gene lists read by software from the paper's tables and supplementary files (Rummagene). Names were converted to human gene symbols, whatever the organism studied; row order is not kept.

Genes (32): MDM2 CCT2 ANKS1B TMTC2 TRAPPC9 NF1 GRIP1 NAP1L1 HMGA2 TAF15 TAOK1 EWSR1 OS9 CPSF6 MPRIP FRS2 CPM PBX1 CTDSP2 TANC2 EEF1AKMT3 YEATS4 NAV3 SYT1 SCYL2 ELK3 CEP290 SMYD3 TSFM LTA4H NUP107 SPAG9
Column: 41467_2020_16134_MOESM6_ESM.xlsx-Supplementary_data_4-Regression_analysis_on_the_number_of_fusion_genes_depending_on_the_number_of_structural_variants
Caption: more fusion transcripts in tumours with chromothripsis as compared to tumours without chromothripsis (Fig. **4**)  Supplementary Data 4

Paper: PMC7210959
